Paper: PMC3525111
Gene lists read by software from the paper's tables and supplementary files (Rummagene). Names were converted to human gene symbols, whatever the organism studied; row order is not kept.

Column: fimmu-03-00366.nxml--HUGO_designation
Caption: IL5, PTGS2, PTPRC, TNFRSF13B, and TNFSF5 compared to healthy controls (P < 0.05) (Table **4**)  Single time point gene expression analysis of stable RA patients on DMARD therapy and anti-TNF-α therapy with either infliximab or etanerceptB7C1QACD14CD3ZCD4CD8ACXCL1HMOX1HSPA1AICAM1IL10IL15IL18IL18BPIL1RNIL1BIL5IL8MMP9PLA2G7PTGS2PTPRCSERPINE1TGFB1TIMP1TNFTNFRSF13BTNFSF13BTNFSF5TNFSF6
Genes (48): C1QA, CD14, CD19, CD247, CD4, CD40LG, CD80, CD8A, CSF2, CSF3, CXCL1, CXCL2, CXCL8, F3, FASLG, HLA-DRB1, HMOX1, HSPA1A, ICAM1, IFNA2, IFNG, IL10, IL12B, IL13, IL15, IL18, IL18BP, IL1A, IL1B, IL1RN, IL2, IL4, IL5, IL6, MMP3, MMP9, NOS2, PLA2G7, PLAUR, PTGS2, PTPRC, SERPINE1, TGFB1, TIMP1, TNF, TNFRSF13B, TNFSF13B, VEGFA

Column: fimmu-03-00366.nxml--Gene_name
Genes (30): C1QA, CD14, CD247, CD4, CD40LG, CD80, CD8A, CXCL1, CXCL8, FASLG, HMOX1, HSPA1A, ICAM1, IL10, IL15, IL18, IL18BP, IL1B, IL1RN, IL5, MMP9, PLA2G7, PTGS2, PTPRC, SERPINE1, TGFB1, TIMP1, TNF, TNFRSF13B, TNFSF13B
